Gene lists read by software from the paper's tables and supplementary files (Rummagene). Names were converted to human gene symbols, whatever the organism studied; row order is not kept.

Genes (1371): AAK1, ABCA1, ABCC4, ABCG2, ABCG5, ABCG8, ABI2, ABO, ACADL, ACADM, ACADS, ACAN, ACBD4, ACE, ACP5, ACSBG1, ACSM1, ACTN1, ADAM19, ADAMTS10, ADAMTS12, ADAMTS13, ADAMTS17, ADAMTS18, ADAMTS2, ADAMTS3, ADAMTS9, ADAMTSL3, ADARB1, ADARB2, ADCY5, ADCY9, ADGRD1, ADGRG6, ADGRL1, ADGRL3, ADGRV1, ADH1C, ADH7, ADIPOQ, ADM, ADRA2A, AFAP1L2, AFF1, AFF3, AGBL1, AK3, AK8, AK9, AKAP11, AKT3, ALDH1A2, ALDH2, ALDH7A1, ALG10B, ALPL, ANGPTL3, ANGPTL4, ANGPTL6, ANK1, ANK3, ANKFN1, ANKLE1, ANKRD30A, ANKRD55, ANKRD60, ANKS1B, ANO2, ANTXR2, ANXA1, AOAH, API5, APOA5, APOB, APOE, ARAP1, ARAP2, ARHGAP1, ARHGAP10, ARHGAP15, ARHGAP22, ARHGAP24, ARHGEF3, ARHGEF7, ARID3A, ARID5B, ARL14, ARL15, ARL4C, ARL6, ARPP21, ARRDC4, ARSB, ASAP2, ASIP, ASTN2, ATF6, ATF7IP, ATF7IP2, ATG16L1, ATOH7, ATP10D, ATP1B1, ATP2A2, ATP2B1, ATP2B2, ATP2C2, ATP8B1, ATXN1, ATXN2, AXDND1, B3GALT4, B3GNT2, B4GALT6, BACH2, BAK1, BANK1, BARD1, BATF, BAZ1B, BBX, BCAS3, BCHE, BCL11A, BCO1, BCO2, BDNF, BET1L, BICD1, BICDL1, BLK, BMP2, BMP4, BMP6, BMP7, BMPR1B, BNC2, BOD1, BRINP3, BRSK1, BST1, BTBD9, BTG1, BTN1A1, BTNL2, C10orf67, C1GALT1, C1QTNF6, C1QTNF7, C2CD4B, C5orf15, C6orf15, CABLES1, CACNA1C, CACNA2D1, CACNB2, CADM3, CADPS2, CALCOCO1, CAMK4, CAMKK1, CAND1, CAPN5, CAPSL, CARD9, CARMIL1, CASKIN1, CASR, CASZ1, CATSPER4, CAV1, CBLB, CBLN2, CBS, CCDC167, CCDC60, CCDC91, CCL21, CCL4L2, CCND2, CCR4, CCR6, CD163, CD164, CD226, CD247, CD33, CD34, CD36, CD40, CD58, CD6, CD69, CDAN1, CDC42EP3, CDCA7L, CDH1, CDH12, CDH13, CDH18, CDH4, CDH6, CDK6, CDKAL1, CDKL1, CDKN1A, CDKN2A, CDKN2B, CDRT4, CDSN, CDT1, CEBPE, CELF4, CELSR1, CELSR2, CENPC, CENPW, CEP112, CEP85L, CERKL, CERS4, CERS6, CETP, CFAP251, CFAP43, CFH, CFI, CH25H, CHD1L, CHEK2, CHI3L1, CHMP1B, CHRNA3, CIITA, CITED2, CLDN14, CLEC16A, CLMN, CLOCK, CLPTM1L, CLU, CLYBL, CMTM7, CNNM2, CNTN4, CNTN5, CNTNAP2, CNTNAP5, COBL, COG5, COG6, COL11A1, COL13A1, COL1A1, COL1A2, COL27A1, COL4A1, COL5A1, COL8A1, COLGALT2, CORO2B, CPAMD8, CPEB1, CPM, CPT1B, CPVL, CR1, CR1L, CRACR2A, CREB5, CRHR1, CRIM1, CRP, CRTAC1, CRY2, CRYGC, CSF1, CSMD1, CSMD2, CSNK1G3, CST5, CTBP2, CTDSPL, CTLA4, CTNNA2, CTNNA3, CTNNB1, CTNNBL1, CTSH, CUBN, CUEDC1, CXCL12, CXCR4, CYBC1, CYP17A1, CYP19A1, CYP27C1, CYP2B6, CYP2C18, CYP2C19, CYP2C8, CYP2C9, CYP2R1, CYP4F2, CYRIB, DAAM2, DAB2IP, DACH1, DAOA, DBH, DCAF12, DCD, DCDC1, DCLK1, DCPS, DDC, DDX21, DENND1A, DENND2A, DGKB, DGKH, DGKQ, DIPK1A, DIRAS2, DIS3L2, DISC1, DKK1, DLEU7, DLG2, DMAC2, DMRT1, DMRT2, DNAH11, DNAH5, DNAJC15, DNAJC27, DNM1, DNM3, DOCK2, DOCK7, DOK5, DOK6, DOT1L, DPH6, DPP6, DPT, DPY19L3, DRD2, DSC3, DSEL, DSG1, DSG3, DUT, DYM, DYNC2I1, DYRK1A, DYSF, EDEM2, EDIL3, EFEMP1, EFNA5, EGF, EHBP1, EHD3, EHF, EHHADH, EIF2AK3, EIF3F, EIF3H, ELMO1, ELOVL5, ELOVL6, EMP2, EMSY, EN1, ENG, EPC2, EPHA4, EPO, EPS8, ERAP1, ERBB3, ERC2, ERCC4, EREG, ESR1, ESRRG, ETFDH, ETS1, ETV6, EVI5L, EVX1, EXOC2, EXOC4, EXT1, EYA1, EYA4, F12, FADS1, FADS2, FADS3, FAM110B, FAM131C, FAM135B, FAM13A, FAM177B, FAM234A, FAM3C, FAM91A1, FARP1, FARP2, FAT4, FBN1, FBN2, FBP2, FBXO40, FBXO7, FCER1A, FCGR2A, FDFT1, FGB, FGD5, FGF12, FGF3, FGFR2, FGGY, FHIT, FHOD3, FIGN, FLT1, FN3K, FNTB, FOXE1, FOXG1, FOXL1, FOXO1, FOXO3, FOXP1, FOXP4, FOXQ1, FRAS1, FREM1, FRMD4A, FRMD4B, FRMD6, FRS2, FTO, FUBP3, FUT2, FUT8, FXR1, G6PC2, GAB2, GABBR1, GABRB3, GABRR1, GAK, GALNT13, GALNT2, GAR1, GARRE1, GATA2, GC, GCDH, GCK, GCKR, GDA, GDAP1, GDF5, GDNF, GGT1, GHR, GHSR, GIPR, GIT2, GJA1, GLG1, GLIS3, GLT6D1, GLTP, GLYATL3, GNA12, GNA15, GNG4, GNPDA2, GORASP2, GP1BA, GP6, GPATCH2L, GPC1, GPC5, GPC6, GPLD1, GPM6A, GRID1, GRIK1, GRIK2, GRIK4, GRIN2B, GRIP2, GRM5, GRM7, GRM8, GSDMA, GSDMB, GSDMC, GSTCD, GTF2E2, GZMB, H1-3, H2BC11, HACE1, HAPLN1, HAS3, HBB, HCRTR2, HDAC5, HECTD4, HERC2, HERPUD1, HFE, HHEX, HHIP, HIKESHI, HJURP, HK1, HLA-A, HLA-B, HLA-C, HLA-DPB1, HLA-DQA1, HLA-DQA2, HLA-DQB1, HLA-DRA, HLA-DRB1, HLA-F, HMGA1, HMGA2, HMGCR, HNF1A, HNF1B, HNF4A, HOMER1, HOXC13, HOXD9, HRG, HROB, HS3ST3A1, HS3ST3B1, HSD17B6, HTR4, HTRA1, HUNK, ICAM1, ICOSLG, IFIH1, IFNK, IFNL3, IFRD1, IFT88, IGF1, IGF1R, IGF2BP1, IGF2BP2, IGF2BP3, IGF2R, IHH, IKZF1, IKZF2, IKZF3, IKZF4, IL10, IL11, IL12A, IL12B, IL12RB2, IL13, IL15, IL16, IL17REL, IL18, IL18R1, IL1A, IL1R2, IL1RAP, IL1RN, IL2, IL21R, IL23R, IL26, IL27, IL2RA, IL2RB, IL33, IL33R, IL5, IL6R, IL7, IL7R, ILRUN, IMMP2L, IMPA2, INS, IPPK, IQGAP2, IRAG1, IRF1, IRF4, IRF5, IRF6, IRF8, IRGM, IRS1, ISM1, ITGA11, ITGA6, ITGA8, ITGA9, ITGAE, ITGAM, ITGB1, ITLN1, ITPR2, ITPR3, IYD, JAG1, JAK2, JAM2, JARID2, JAZF1, JMJD1C, JUN, KCNAB1, KCNB2, KCNC4, KCNE1, KCNE4, KCNH2, KCNH8, KCNIP1, KCNIP4, KCNJ11, KCNJ2, KCNK12, KCNK13, KCNMA1, KCNMB2, KCNN3, KCNQ1, KCTD15, KHDRBS2, KIAA1217, KIF1B, KIF21B, KIF26B, KIF6, KIFAP3, KIRREL3, KIT, KITLG, KLF14, KLHL25, KLK3, KNG1, KRCC1, KRT85, KSR2, L3MBTL3, L3MBTL4, LACC1, LAMA2, LAMB1, LCAT, LCE3E, LCE5A, LCORL, LDAH, LDLR, LEPR, LIN28B, LINGO1, LIPC, LIPG, LMBRD2, LMO4, LOXL1, LPA, LPAR3, LPL, LPP, LRIG3, LRP1B, LRP2, LRP4, LRP5, LRRC18, LRRC4C, LRRK2, LSP1, LTBP1, LTBP2, LUZP2, LY86, LYPLAL1, MACIR, MACO1, MACROD2, MADD, MAF, MAFB, MAGI2, MAL2, MAML2, MAN2A2, MAP1B, MAP3K1, MAPT, MAST4, MAVS, MAX, MC1R, MC4R, MCM8, MCTP1, MCTP2, MDGA2, MDM4, MECOM, MEF2C, MEIS1, MEIS2, MEPE, MET, MEX3B, MFAP2, MFHAS1, MGAT1, MIA3, MINPP1, MLN, MLXIPL, MMP24, MMRN1, MOB3B, MOBP, MPHOSPH9, MRAS, MROH8, MRPS30, MS4A15, MSI2, MSMB, MSRA, MSRB3, MST1, MSX1, MTAP, MTARC2, MTCH2, MTHFD1, MTHFD1L, MTHFR, MTNR1B, MUC15, MXI1, MYC, MYH6, MYH9, MYO18B, MYO1D, MYPN, MYRFL, MYRIP, MYT1L, NAA25, NAALADL2, NAF1, NALCN, NALF1, NAPRT, NAV3, NCALD, NCAPD3, NCKAP5, NCOA3, NDFIP2, NDRG4, NECTIN2, NEDD4, NEGR1, NEIL3, NEK6, NELL1, NEURL1, NFATC4, NFIA, NFIC, NFIX, NID2, NIN, NINJ2, NKAIN2, NKX2-1, NKX2-3, NKX3-1, NLGN1, NLRP11, NLRP3, NMUR2, NNMT, NOAZFP, NOD2, NOG, NOL4, NOS1AP, NPAS3, NPC1, NPPC, NR1H3, NR3C2, NR5A2, NRG1, NRG3, NRGN, NRIP1, NRXN1, NRXN3, NT5C1A, NT5DC3, NTNG2, NUBPL, NUMB, NXPE2, NXPH1, NXPH2, OCA2, OPTN, OR10J1, OR2C3, OR2J3, OR2M7, OR5H2, ORMDL3, OSBPL10, OSBPL1A, OTUD3, OTUD7A, OVCH2, OXER1, PAFAH1B2, PALLD, PALM2AKAP2, PALMD, PANK1, PAPPA, PAPSS2, PARD3, PARD3B, PARVA, PAWR, PAX1, PAX2, PBLD, PBRM1, PCCB, PCED1B, PCSK2, PCSK9, PDE10A, PDE2A, PDE3A, PDE4B, PDE4D, PDE7B, PDGFRA, PDLIM5, PDZK1, PDZRN4, PEAR1, PECR, PEX14, PGM1, PHACTR1, PHLDB1, PI16, PICALM, PIGU, PIK3CG, PITRM1, PITX2, PIWIL4, PKDCC, PKHD1, PKMYT1, PKNOX1, PKP1, PLA2G7, PLAA, PLAG1, PLCB1, PLCB3, PLCB4, PLCL1, PLEK, PLEKHA1, PLEKHA7, PLEKHG1, PLN, PLTP, PMAIP1, PML, POLG, PON1, POU2F1, POU3F1, POU3F2, PPARD, PPARG, PPARGC1B, PPIF, PPM1E, PPM1F, PPM1K, PPP1R3B, PPP2R2B, PPP2R5C, PPP3CC, PRC1, PRDM15, PRDM5, PRDX5, PREX1, PRF1, PRICKLE1, PRICKLE2, PRKAG2, PRKAR2B, PRKCE, PRKCQ, PRKG2, PRKN, PRMT7, PRNP, PROC, PROCR, PROM1, PROX1, PRPF31, PRPSAP2, PRUNE2, PSCA, PSMG1, PSRC1, PTBP2, PTCH1, PTER, PTGER4, PTH, PTPN11, PTPN2, PTPN22, PTPRD, PTPRG, PTPRU, PXK, PZP, QKI, QSOX2, RAB38, RAB40C, RAD50, RAD51B, RAI14, RAP1A, RAP1GDS1, RAPGEF4, RAPGEF5, RARB, RASGRF1, RASGRP1, RASGRP3, RBBP6, RBBP8, RBFOX1, RBM38, RBMS1, RBMS3, RBPJ, RCL1, REEP3, REEP5, REL, RELN, RERE, RFC3, RFK, RFTN1, RGL1, RGS1, RGS6, RHBDD1, RHOU, RHPN2, RIMS1, RIN2, RIPK2, RIT1, RIT2, RNF144A, RNF149, RNF186, RNF43, RNLS, ROBO1, RORA, RPL21, RPN2, RPUSD4, RREB1, RSPO3, RTBDN, RTEL1, RTF1, RTN4, RUNX3, RXRG, RYBP, RYR2, RYR3, S100A5, SACS, SALL1, SALL3, SALL4, SASH1, SATB2, SBNO1, SCARB1, SCFD2, SCG2, SCG3, SCGN, SCHIP1, SCMH1, SCN10A, SCN5A, SCN7A, SCO1, SCYL1, SDK1, SDK2, SEC14L1, SELP, SELPLG, SEMA3C, SEMA5A, SEMA6A, SERPINH1, SETD7, SETD9, SEZ6L2, SGCD, SGCZ, SGPP1, SH2B3, SH2D6, SH3BP4, SH3GL2, SHB, SHBG, SHH, SHROOM3, SHTN1, SIPA1L2, SIRPA, SIX1, SIX6, SKAP1, SLC12A7, SLC12A9, SLC14A2, SLC15A4, SLC16A9, SLC17A1, SLC17A3, SLC22A11, SLC22A12, SLC22A2, SLC22A23, SLC22A3, SLC22A5, SLC24A3, SLC24A4, SLC24A5, SLC25A36, SLC25A46, SLC26A3, SLC27A1, SLC2A2, SLC2A9, SLC30A8, SLC35F1, SLC39A11, SLC44A4, SLC45A2, SLC46A3, SLC4A7, SLC67A1, SLC6A1, SLC7A9, SLC9A9, SLCO1C1, SLCO3A1, SLCO6A1, SLFN12L, SLIT2, SLIT3, SMAD3, SMAD7, SMOC2, SMOX, SNCA, SNRPN, SNTG1, SNX16, SOCS2, SOCS6, SOD1, SORBS3, SORT1, SOST, SOX11, SOX17, SOX5, SOX6, SP4, SP7, SP8, SPACA1, SPAG17, SPATA2, SPATS1, SPATS2L, SPIB, SPIN1, SPP2, SPPL3, SPRED2, SPRY2, SPRY4, SPTA1, SPTBN1, SPTLC3, SRBD1, SRR, ST6GAL1, ST6GALNAC3, ST8SIA1, ST8SIA6, STAP1, STARD13, STARD3NL, STAT3, STAT4, STAT6, STBD1, STC1, STK33, STK39, STMN2, STN1, STOML3, STX17, STX8, STXBP5, SULF2, SUMF1, SUPT3H, SUSD1, SV2B, SVIL, SYNE1, SYT16, TAB2, TAGAP, TAL2, TAOK1, TARBP1, TAS1R2, TAS2R38, TASOR, TBC1D30, TBC1D32, TBC1D4, TBC1D8, TBCE, TBX2, TBX5, TCF4, TCF7L2, TCHH, TCL1A, TCN1, TERT, TET2, TF, TFAP2B, TFDP2, TFEB, TFR2, TFRC, TGFBR2, TGFBR3, TGFBRAP1, TGM5, THADA, THRB, THSD4, THSD7B, THUMPD2, TIGAR, TIMP3, TIPARP, TLL2, TMCC2, TMED10, TMEFF2, TMEM18, TMEM212, TMEM258, TMEM38B, TMEM74B, TMPRSS6, TMTC1, TMTC2, TNFAIP3, TNFRSF11A, TNFRSF11B, TNFRSF13B, TNFRSF14, TNFRSF19, TNFRSF1A, TNFRSF21, TNFRSF6B, TNFSF11, TNFSF15, TNFSF4, TNIK, TNIP1, TNR, TNRC6B, TNS1, TNXB, TOPBP1, TOX, TOX2, TOX3, TP53INP1, TP63, TPCN2, TPM1, TRA, TRAF3, TRAM1L1, TRHDE, TRHR, TRIB1, TRIM10, TRIM24, TRIM27, TRIM38, TRIM44, TRIM58, TRPM1, TRPM6, TSC1, TSHR, TSHZ2, TSHZ3, TSLIG3B, TTC39B, TTLL7, TTN, TYK2, TYR, TYRP1, UBASH3A, UBE2D1, UBE3C, UBL3, UFSP1, UGT1A1, UGT1A9, UIMC1, ULK4, UMOD, UNC13A, UNC13C, UNC5B, UQCC1, USP12, USP25, USP3, USP46, UST, UTP20, VAMP1, VANGL2, VAV2, VCAN, VEGFA, VKORC1, VPS13C, VPS37A, VPS41, VRK2, VTCN1, WDFY4, WDR12, WDR36, WDR37, WDR7, WDR72, WFS1, WLS, WNT10A, WNT11, WNT4, WRN, WTAP, WWOX, XXYLT1, YWHAZ, ZBED3, ZBP1, ZBTB16, ZBTB38, ZBTB40, ZFAND6, ZFAT, ZFHX3, ZFP36L1, ZFP64, ZIC1, ZMAT4, ZMIZ1, ZNF180, ZNF202, ZNF224, ZNF230, ZNF248, ZNF341, ZNF365, ZNF366, ZNF385D, ZNF423, ZNF433, ZNF462, ZNF536, ZNF544, ZNF644, ZNF676, ZNF678, ZNF746, ZNF804A, ZNF831, ZNF93, ZNRD2, ZP4, ZPR1, ZSCAN25
Column: gb-2011-12-7-r70-S4.XLS-list_TAS_GWAS-Reported_Gene_s
Caption: Using the 3,559 comparisons covering 1,**4**  Additional file 4Information from GWASs used in our analyses  Click here for file

Paper: PMC3218832
